Paper: PMC9530247
Gene lists read by software from the paper's tables and supplementary files (Rummagene). Names were converted to human gene symbols, whatever the organism studied; row order is not kept.

Column: fcimb-12-963239.nxml--Gene_s
Caption: that show protective or risk factors on the severity of COVID-19 are summarized in **Table 1**  Summary of genetic variations associated with COVID-19 severityACE2TMPRSS2IFNAR1IFNAR2IFITM3OAS1IL6IL6RTMEM189-UBE2V1TLR7TLR3HLASLC6A20, LZTFL1, CCR9, FYCO1, CXCR6 and XCR1ABOGOLGA3DPP9TYK2IFIH1
Genes (16): ABO, ACE2, DPP9, GOLGA3, IFIH1, IFITM3, IFNAR1, IFNAR2, IL6, IL6R, OAS1, PEDS1-UBE2V1, TLR3, TLR7, TMPRSS2, TYK2
